Paper: PMC7336702
Gene lists read by software from the paper's tables and supplementary files (Rummagene). Names were converted to human gene symbols, whatever the organism studied; row order is not kept.

Column: SuppTable2SQ30496NanostringRahman1Data.xlsx-Raw_counts-Unnamed_1; SuppTable2SQ30496NanostringRahman1Data.xlsx-POS-HK_gene_normalized_counts-Unnamed_1
Caption: genes including 6 reference genes (Abcf1, Hprt, Polr1b, Rplp0, Ldha, Gusb) for gene normalization (**Supplementary Table S2**)
Genes (97): RELA, RHOT2, RAP1A, TERF1, TIMM10B, FEN1, BID, BCL2L1, TOMM20, NFATC2, UCP3, SIRT1, NBN, IGF1R, HNRNPD, MFN1, NUCLEOLIN, ATP5MG, GADD45B, SLX4, POT1, TERT, RIF1, GADD45A, TP53BP1, TGFB1, ATP5ME, SERPINB2, RAD17, GSK3B, H2AX, PLK1, UXT, SMAD3, AIP, RHOT1, PARP1, CHEK2, RAD50, MFN2, NFATC1, MTOR, XRCC5, ALDH1A3, ACD, E2F1, CDKN1A, SP1, ATP5PO, GAR1, BNIP3, XRCC6, AKT1, COX18, BAK1, ATR, SART1, CDKN1B, IGF1, CDKN1C, ATM, UCP1, ERCC4, NRF1, HAT1, TPP1, RAPGEF1, FOXO1, TINF2, NOX4, TIMM22, ID1, CHEK1, TSC2, KRAS, UCP2, RB1, CDK2, TSC1, PTEN, TERF2, ERCC1, RPA2, COX10, MYC, SIRT6, PCNA, TNKS2, CDKN2A, ABL1, OPA1, AIFM2, TSPO, FIS1, PINX1, IL1A, SIRT2

Column: nihpp-rs35347v1.nxml--Genes
Caption: and of the University of Helsinki Hospital, Finland as described in our previous reports **3**  Altered genes in comparisons between Old Nonsmokers and Old IPF subjects. List of genes thatwere found to be increased in old IPF compared to old NonsmokersAIFM2ALDH1A3BAK1FEN1PARP1PCNARPA2TERF2List of genes that were found to be decreased in old IPF compared to old NonsmokersCDK2ERCC1FOXO1ID1IGF1R
Genes (13): FOXO1, PARP1, BAK1, TERF2, PCNA, CDK2, RPA2, ALDH1A3, AIFM2, FEN1, ID1, ERCC1, IGF1R
